Paper: PMC4289413
Gene lists read by software from the paper's tables and supplementary files (Rummagene). Names were converted to human gene symbols, whatever the organism studied; row order is not kept.

Column: v1.xml-Table_1-Symbol
Genes (35): ACTG2, ANXA2, CCDC81, CDK5RAP2, CNN1, COL11A1, COLEC12, COXFA4L3, CRISPLD2, CRYAB, CYP26B1, DHRS3, DHRS9, DIRAS3, EFEMP1, EPDR1, F2RL1, HAS2, KISS1, LIPG, LYPD1, MAMDC2, MEGF6, MGP, MLPH, MMP1, NPPB, PENK, PLPP3, PPP1R14A, PTGIS, SERPING1, TIMP3, TINAGL1, TXNIP
